Paper: PMC9247153
Source: Rummagene, which extracts columns of genes from supplementary tables. Genes are given as human symbols even where the study used another organism, and not in the table's order.

Column: Table_1.xlsx-top10_genes_analysis-TF
Caption: validation experiments (Figure 1C). All results from the bioinformatics analysis can be found in **Supplementary Material**  Click here for additional data file
Genes (90): KLF4, ZNF384, TCF7L1, RBPJ, KLF14, TWIST1, NR2C2, MEF2C, NFIC, TEAD3, ASCL1, HNF4G, IRF5, POU6F2, NFIA, RXRG, LBX1, POU3F3, SP3, NOTO, SP4, NFYB, HOXB13, HOXA13, NKX3-2, SP8, MLX, NR4A1, NR2F2, TFDP1, MLXIPL, ZNF263, SREBF2, USF1, E2F8, SPIC, LHX6, E2F6, ZNF740, HINFP, POU4F3, PLAG1, NKX2-3, SP1, EGR1, NFYA, E2F7, IRF1, INSM1, SIX2, MAX, RREB1, SP2, E2F4, SREBF1, SOX10, NR2F1, MEIS2, NFATC3, KLF16, EGR4, TBR1, FOXB1, HOXD13, TCF4, SNAI2, NHLH1, REL, TEAD1, EBF1, TFEC, LHX2, RXRB, RELA, MXI1, MYC, ZNF24, EGR3, KLF5, MNT, GLI2, STAT1, ZEB1, TEAD2, ID4, CTCFL, KLF9, TEAD4, CTCF, PRDM1

Column: Table_1.xlsx-all_up_DEGs-TF
Caption: validation experiments (Figure 1C). All results from the bioinformatics analysis can be found in **Supplementary Material**  Click here for additional data file
Genes (260): GSC, ZIC4, PITX3, PAX5, HOXD11, SCRT2, NFKB1, HOXC11, FOXP2, HOXD13, TWIST1, MAFK, SRF, TFE3, CEBPG, FOXH1, HOXD12, FOXK2, TFAP2C, ZBTB18, TFEC, ZNF740, POU2F2, CEBPD, ESRRB, JUN, GLIS2, TBX21, RORC, NKX2-3, POU3F3, MNX1, MEF2A, CTCFL, JUND, PHOX2A, IRF7, ATF4, TEAD2, VSX2, SOX10, ZNF24, GLI2, NEUROD1, ISL2, CEBPE, RELA, MLXIPL, CUX1, RBPJ, XBP1, ESR2, SP1, SIX1, ELF5, FOXI1, FIGLA, POU3F1, NKX2-8, E2F1, RUNX3, EOMES, ZIC1, ONECUT2, SREBF2, TFAP2A, ONECUT1, NR2C2, RORA, HOXA10, MEIS2, SPI1, JUNB, SCRT1, PAX7, SIX2, POU1F1, TBX1, KLF4, ETV2, FOXO3, RREB1, PLAG1, KLF14, TBR1, PBX3, GATA3, EGR3, FOXO6, RFX3, TBX4, DUXA, FOSL1, POU5F1, MAX, TFAP2B, E2F6, HEY1, TBX15, NFIC, BACH2, ZEB1, LEF1, TCF3, EGR1, ZBTB7A, FLI1, NKX3-2, YY1, MEF2C, MYF6, ZNF384, NR2F2, HIC2, POU4F1, POU3F4, ERF, ATF7, SREBF1, EGR2, STAT1, NR4A1, HOXC13, SOX15, GATA6, ZIC3, SP2, PRDM1, CDX1, DUX4, NFKB2, TFCP2, FOXB1, SOX13, POU4F2, RORB, FOXD1, CEBPB, SNAI2, IRF2, VDR, NFATC3, YY2, CDX2, IRF3, POU4F3, MEF2B, VENTX, FOXK1, HOXA13, BHLHE41, PROP1, GRHL2, FOSL2, MEIS3, NRL, FOXL1, OTX2, STAT3, FOXC2, CREB1, ZNF263, HMBOX1, FOXF2, NFIA, PPARG, ZBTB7B, TBX20, LHX2, NHLH1, NKX6-1, BATF3, HOXB13, MSC, ZBTB33, MITF, ELK4, MEOX1, CTCF, BHLHE40, FOXP1, TFEB, POU3F2, LBX1, CEBPA, KLF9, TBX2, MGA, IRF5, TBX19, REL, SRY, MSX2, ETS1, ERG, HNF1A, CREB3, MAFG, GRHL1, IRF1, NFYB, MEOX2, FOXA1, EMX2, TEAD3, MYCN, TCF4, CUX2, FOXO4, NR4A2, TFDP1, PAX3, TEAD4, MTF1, USF1, TEAD1, HOXC12, MYC, MYB, MLX, E2F4, POU2F1, KLF16, POU5F1B, NFYA, USF2, PBX2, HNF4G, SP3, ZBTB7C, TCF7L2, ASCL1, HINFP, INSM1, HIF1A, ISX, HOXC10, CENPB, KLF5, TBX5, MNT, GATA2, POU6F2, EBF1, RELB, SPIC, NR2F1, ALX3, ID4, DMRT3, REST, SP8, TCF7L1, NFATC2, FOXC1, EGR4, NRF1, RUNX2, HSF4, FOXG1

Column: Table_1.xlsx-all_down_DEGs-TF
Caption: validation experiments (Figure 1C). All results from the bioinformatics analysis can be found in **Supplementary Material**  Click here for additional data file
Genes (271): SREBF1, MNT, POU1F1, MEIS2, SIX2, NFYA, HLF, FOXL1, DUXA, RAX, EMX1, NR2F2, NRL, SPDEF, FOXO4, POU2F2, ETV2, EBF1, POU6F1, OTX2, ESR2, FOXG1, RORC, GMEB2, YY2, POU5F1, RBPJ, SP2, HSF2, IRF1, MSX1, HOXC10, ELK3, MEOX1, NEUROD1, PAX3, MAX, POU3F2, VSX1, POU5F1B, HOXA10, FOXB1, BHLHE41, EGR3, LHX6, POU3F1, EGR1, ONECUT2, ELK1, ELF3, CEBPA, ETV5, RXRB, GATA2, ZNF282, HOXB13, ELF4, HOXA13, PDX1, ZNF263, POU6F2, CLOCK, POU4F3, FOXI1, ZIC3, MEF2D, ESRRB, ETV4, NFIA, E2F7, POU4F1, PAX1, RELA, FOS, MYB, VDR, TFE3, LEF1, FOXC1, HEY1, ZIC4, ZBTB7C, POU2F1, FOXO3, NFATC2, KLF5, PRDM1, ONECUT3, GATA6, PPARG, HNF4G, ZIC1, POU4F2, ERF, MSC, RELB, VSX2, CDX1, SP1, FOXP1, TFEB, ONECUT1, PAX7, TCF7L1, GCM1, MSX2, SP3, FOXD1, FOXA1, TFDP1, MEF2C, SP8, EN2, FOXK2, IRF5, GLI2, YY1, PBX3, ALX3, EGR2, HOXD11, RFX4, ETS1, CEBPD, MNX1, ZBTB7A, RORB, ISX, DBP, LBX1, NFKB1, ELF1, ELK4, FOXK1, MEF2A, FOXH1, TFAP4, EMX2, VENTX, MEIS3, FIGLA, CUX2, HOXD12, MTF1, E2F6, GLIS2, USF2, USF1, SOX10, PAX4, E2F1, SMAD3, MXI1, XBP1, ZEB1, PROP1, RXRG, ELF5, NR2C2, NRF1, FOXD2, GBX2, KLF14, BHLHE40, ERG, KLF9, TFAP2C, ZBTB18, HSF1, ZNF24, NFYB, CTCFL, FOXO6, PLAG1, TBX19, POU3F4, ZNF384, NR1H4, FOXP2, SNAI2, CREB3, ZBTB33, CUX1, FLI1, CDX2, CEBPB, HEY2, SREBF2, TCF3, TFEC, ETV3, STAT3, FEV, KLF13, NOTO, LMX1A, PROX1, TCF7L2, FOXC2, INSM1, ETV1, MEF2B, NFATC3, E2F8, MYF6, PHOX2A, MYC, TFAP2A, EOMES, E2F4, HNF1A, ETV6, STAT1, ZNF740, TFAP2B, RUNX2, RUNX3, HESX1, PBX1, NKX2-3, TBR1, RFX3, LHX2, ID4, NR4A1, GRHL2, KLF16, HOXC11, PAX5, CTCF, GBX1, SIX1, MITF, CEBPE, EHF, SPIC, NR2F1, REL, SOX13, POU3F3, EN1, ASCL1, NKX2-8, NKX3-2, EGR4, NFKB2, ZBTB7B, MLXIPL, TEAD2, TCF4, KLF4, DUX4, TWIST1, CREB1, SP4, SRY, SOX15, RREB1, TBX4, HOXD13, HINFP, GCM2, NFIL3, NKX6-1, NFIC, IRF7, MLX, RORA, NHLH1, HSF4, TBX2
